Paper: PMC9004560
Gene lists read by software from the paper's tables and supplementary files (Rummagene). Names were converted to human gene symbols, whatever the organism studied; row order is not kept.

Column: aging-14-203973-s003.docx-0-Gene
Caption: the PPI patterns among them and further modified them for visualization using Cytoscape software (**Supplementary Table 2**)
Genes (200): GRIK3, PNMA2, USH1C, CKMT1B, HCN2, C1QL4, TRPA1, SLC22A12, RNF186, IRX3, AVPR1B, SLC17A4, MAL, SPINK7, CALCA, TMEM61, ADGRF1, DIRAS2, GALNT14, ATP6V0A4, TGFA, SLC17A3, MCCD1, PCSK6, PSG4, KLK15, KLK1, FBN3, NMRK2, SYNGR3, CYP11A1, CYP2C9, SLC6A18, EGLN3, TTR, CDH4, STAP1, TNFAIP6, SLC9A2, STC2, SYNE4, TRIM15, HEPACAM2, GSDMC, CLDN8, PTHLH, NAT8, PRIMA1, PLA2G4F, ADH1C, PVALB, GPR37, TJP3, CKMT1A, COL23A1, CYP2J2, PNCK, SCG3, SCNN1A, SLC2A5, FABP7, DMRT2, EGF, TEX15, LIPH, AOC1, SMIM5, EDN2, FOXI1, SLITRK5, STK33, SLC4A1, RIC3, DEFB1, CLNK, AQP6, CUBN, SCGN, CCDC78, BSND, MYH14, CLEC18C, UPB1, CDCA2, NUPR2, DIRAS1, SEMA5B, SFTPB, CCL20, ESRP1, EPN3, NR0B2, SORCS3, KCNK3, INSYN1, KBTBD12, CLEC18A, NR2E1, CA9, SMOC1, INPP5J, SLC10A2, TMEM255A, COXFA4L2, KNG1, CLDN2, MCOLN3, DUSP15, SLC5A12, ANO5, SLC6A13, SLC26A7, LOX, VWCE, CLEC18B, SLC6A3, PSG5, CDHR1, ALKAL2, ATP6V1G3, TMPRSS2, ERP27, DNASE1, MOG, BBOX1, NOG, GDF6, CLGN, CTNNA2, TMEM213, CNTN3, HAGHL, ENPP3, SLC22A2, CLCNKA, CD70, SLC38A3, SACK1F, NPTX2, EPO, ATP6V0D2, MTCL1, CDH2, ATP6V1B1, SHOC1, KLK4, CP, ANGPTL4, HHATL, RHBG, ASPG, DNAH11, OPCML, IGFBP1, MAP7D2, TFCP2L1, SLC5A8, KLK3, SYT10, LRP2, C4BPB, RHCG, THRSP, LCN2, EPB41L4B, GPRC6A, GALNT17, FGF9, FA2H, CWH43, SLC28A1, A1CF, CLDN10, ALPK2, LRRTM1, CLCNKB, SH3GL2, GCGR, KRTAP5-8, POSTN, FABP6, EPHA7, SLC5A10, ACAN, COL21A1, CFTR, SLC4A9, ASB5, PRUNE2, CYP4A11, SLC7A9, PPM1E, SLC13A1, MYO3A, GGT1, RASAL1, TRIM50, LGI4, KISS1R, PIP
